Gene lists read by software from the paper's tables and supplementary files (Rummagene). Names were converted to human gene symbols, whatever the organism studied; row order is not kept.

Genes (6): HSPA5, TCEA1, ENO2, IL6, ICAM1, VEGFA
Column: jcm-13-07426.nxml-Table_3-Biomarker

Genes (7): CCL2, ANGPTL4, VEGFA, CRP, EPO, ICAM1, CHI3L1
Column: jcm-13-07426.nxml-Table_5-Biomarker

Genes (6): CCL2, VEGFA, OCA2, SLC7A4, ICAM1, IL6
Column: jcm-13-07426.nxml-Table_6-Molecule

Paper: PMC11642322
